Gene lists read by software from the paper's tables and supplementary files (Rummagene). Names were converted to human gene symbols, whatever the organism studied; row order is not kept.

Genes (331): RAB8A PDLIM5 RER1 JPT2 VIM ARFGAP2 AFDN TXN DBN1 SURF4 EIF4B GOLGA3 PCCA HNRNPK STAMBPL1 DSG1 USP6NL ARHGAP21 SRSF7 BCAT2 ACSS1 ACADM MAP4K4 EIF3H CAPZB H1-1 RPL22 ACADVL JAGN1 SRRM1 DSP EIF4G1 NHSL3 GSPT1 ATP1A1 SF3A2 KIAA1671 HNRNPU EML4 ANK3 RAB10 H1-2 H1-5 TNRC6B GOLGA5 SH3BP4 PC SDHA TNS4 SIPA1L1 CRYBG3 LAMA3 ISG15 LMO7 ANXA2 DSC3 DBNL EZR LBR NPM1 SYNCRIP RPS27 BCAS1 TRIM25 DDX3X HNRNPA1 SRSF6 VASP NHS RPL15 NUMB FLNA HSPD1 SORBS2 KANK1 ETFB MCCC1 TES TOMM40 TUBB4A SHROOM3 HADHA CTNNA1 H4C9 UACA PPL SUB1 IDH3A VCL RSL1D1 NKAP LGALS3 CLINT1 PCCB PICALM RP9 MMUT EIF5B RACK1 PRP4K RPS8 SIPA1L3 LAMB3 PPP1R13B SRSF1 ACACB NDRG1 FAM133B DARS1 RBBP6 CRY2 NF2 SRSF2 PCK2 RPN2 CORO1C EEF2 TJP2 PFN1 ALDH18A1 MYO6 TUFM TMEM33 ANLN LIMA1 ELOA EHBP1L1 H1-4 ALDH4A1 HSPA9 PLEKHN1 ABR PRPF38B NHSL1 SACK1F SPATA2 HNRNPAB ALDH6A1 CDH1 RRBP1 ETFA PCDH1 SREK1IP1 HSPA4 RPL23 SPTAN1 USP43 GLUD1 GOLGA2 SH3PXD2B PLEKHA6 ERBIN PKP4 U2SURP ACSF2 ACOT7 THBS1 DSG2 MYH9 DDX46 SRSF11 HSPG2 FRMD4B ALDOA CNOT12 PRPF40A PXN SCEL CANX CTNND1 TANC2 PPP1R13L RSRC2 FLNB CC2D1A CARMIL1 LUC7L2 WASL SQSTM1 SRSF4 SYNRG TCOF1 RAB11FIP1 PRDX1 RBM39 SCYL2 HADHB ZCCHC17 IGBP1 TNK1 COL17A1 GOLGA4 SREK1 EHBP1 NHERF1 SRRM2 RNPS1 RPL5 CIB1 RPL4 COG1 IDH2 RIPK3 PLEKHA5 SRSF10 LAD1 ARCN1 ARHGAP32 LUC7L3 EFHD1 LUZP1 LDHB MTHFD1L EIF2S3 SLC30A6 CTNNA2 FLOT2 TAGLN2 PLEC SON RPL3 HSPA8 MACC1 TRA2B SYTL4 ACACA ANXA1 THRAP3 H1-0 SHMT2 BUB3 RHOA TOP1 LONP1 MINK1 PLCH1 RPS3 PKM CTNNB1 AHNAK ACO2 RAB1A SLC2A1 CHORDC1 HSP90AA1 JUP PKP3 VDAC2 AP3D1 SCRIB MISP AP3B1 BCLAF1 EIF4G2 AGFG1 RPL6 PATJ FN1 SLC16A1 PRPF38A ARGLU1 SPTBN1 SCAMP1 ACAT1 HSD17B10 SACK1B LRPPRC CSTB CTTN RNF121 STC1 HSPA5 OAT LSR FASN H1-3 SQOR LMNA ECHS1 ATP5F1A STIM1 RPS16 ZYX STOM PRDX3 PDHA1 CAV1 EXOC4 SUCLG2 SEPTIN7 RPS27L SNAP29 CNP SF3B4 HMGB1 TJP1 ADA2 TTF2 PPP1R18 COPA PAK2 RAN SSR4 HSP90AB1 ZDHHC5 PDHB TP53BP2 AKAP12 HADH ATP5MK PCBP1 CLPX VAPA SLC25A5 CCT8 GATD3 ADIRF LAMC2 UBB KIAA1217 KIF26B MAP4 H2BC26 PPIG COBLL1 PKP2 WASHC2C RPS14 SEPTIN9 TNRC6A IDH3G
Column: joces-136-261430-TableS10.xlsx-Ecad-LAB-Ecad-LAB

Genes (465): LIMA1 AHCYL1 CHORDC1 HNRNPU CRIP2 CDC42EP1 SLC16A1 ARHGAP29 NDRG1 TUBA1C IDH2 UTRN SCEL FLNB RPS14 EPS8 ARL15 LMNA TUFM EMD GLUD1 AGFG1 ACOT13 FLNA TJP2 RHOA RPL3 DSG2 ACSS1 TNRC6B SCYL2 HSPA9 RPL6 MINK1 KIDINS220 USP31 RAN EPB41L2 ACIN1 SNAP29 ARCN1 CDH1 SCAMP1 PARD3 SHROOM2 CTNNA1 H4C9 PLCH1 LUC7L2 TRA2B PCBP1 ABLIM1 SRSF6 ARL6IP4 VDAC2 ABI1 EIF4G1 PDHB RPL22 CTNNA2 SRSF5 PLEKHA5 SEPTIN7 PPIG RSRC2 LASP1 SRSF10 MAGI3 RPL4 GOLGA2 MYO1E ZC3H18 ARVCF IDH3A EPB41L5 USP6NL SYTL4 LUC7L3 SPAG9 RNF121 TNK1 AFDN XAB2 SF3B4 SH3BP4 GAK PEAK1 CTTN EIF3H TMF1 WASHC2C BCAT2 DSC3 USP53 CSNK1A1 ACSF2 CRYBG1 SCFD1 LGALS3 PCCA HSD17B10 AP3B1 SYAP1 ARGLU1 WASL SRSF3 LDHB EXO5 RDX GATD3 PKP2 ELOA PICALM CAPZB TRIP11 TENM4 ADA2 UBB RPS16 TMEM33 COG1 SACK1H ALDOA STIM1 RPS8 SACK1F DNAJC13 EXOC4 PHACTR4 GOLGA3 RABGAP1L MAP4K4 DOK1 TRIP6 ACAT1 NECTIN2 PLEC SSR4 HADH RAB10 PARD3B SNAP23 H1-2 LMO7 TOMM40 EPS15 AP3D1 SIPA1L1 ATP5MK EFR3A CRYBG3 ARFGAP2 FN1 SURF4 TANC2 RRBP1 SLC30A6 PKP4 TMPO EGFR ZYX TAGLN2 PHLDB2 SLC25A5 ACACA SYNRG TCHP ARHGAP21 TP53BP2 LAMB3 CNOT12 DARS1 EHD1 ANXA2 PNN RPL10 THRAP3 CTNNB1 HSPA5 PNISR HSPA4 CCSER1 BCAS1 RP9 IGBP1 PPL ABR PDLIM1 RPL23 SQOR PTPN13 LBR SRSF11 ADIRF EPB41 RELL1 H1-4 NIBAN2 AKAP12 DSP LAMC2 COPA RNPS1 STOM SQSTM1 ERBB2 IDH3G CDCA3 SHMT2 TRPV4 PLEKHA7 EPB41L1 COBLL1 VASP EIF4G2 VCL FAM133B HADHA ACAA2 SF3A2 SHROOM3 HNRNPA1 CTNND1 ATP5F1A HSPA8 DBNL ARHGAP31 DBN1 TJP1 NF2 CORO1C JAGN1 SHTN1 PDLIM5 SCRIB TOP1 PXN SNRNP27 LAD1 EIF5 DST SPTBN1 PLEKHA1 PCDH1 NHSL1 H1-0 H1-5 EHBP1 RBM39 LAMA3 CARMIL1 FASTKD4 MARVELD2 DLG1 PDXDC1 U2SURP AHNAK EML4 HMGB1 MICAL3 PRP4K ALDH4A1 SPATA2 ALDH6A1 SLC12A6 USP43 ACO2 ACOT7 ATP1A1 SACK1B SREK1IP1 DENND4C NUMB ANXA1 EHBP1L1 DPYSL3 MISP PDAP1 USP54 PLEKHA6 YAP1 RAB1A CLINT1 TXN H1-3 ECHS1 RPS3 TRIM25 UACA CCT8 BAIAP2L1 CD2AP CAV1 CXADR JUP LIMD1 SLC4A7 PRAG1 ABLIM3 CCDC102A PC KANK1 FRMD4B LUC7L EIF2S3 ACACB FNBP1L EEF2 SORBS2 HSP90AA1 SRSF1 PPP1R13B NDUFS1 PPFIBP1 BCLAF1 GOLGA5 SLC2A1 SLK NHSL3 MMUT RPL5 PRPF38B RAB8A PKP3 FAM133A BUB3 ISG15 TUBB4A H2BC26 PRDX1 TNRC6A LRPPRC NOLC1 SPTAN1 RAB11FIP1 RACGAP1 EIF2B1 FGD6 EIF5B SON CSTB PPP1R18 CNP DDX46 STC1 SUB1 EFHD1 PCK2 EZR SIPA1L3 PLEKHN1 NKAP SLC12A7 STAMBPL1 ARHGAP39 SRRM2 RIPK3 HNRNPAB ALDH18A1 NHERF1 VAPA PDHA1 KIAA1217 SRSF4 PPP1R9A GOLGA4 ETFB ABLIM2 RACK1 FASN ANK3 PATJ EFNB1 ETFA TTF2 GEN1 ZDHHC5 HNRNPK TRA2A PRPF38A KIF23 VIM COL17A1 SHROOM4 SRRM1 ANLN KIF26B ARHGAP32 MACC1 JCAD PRPF40A RSL1D1 RER1 MCCC1 CC2D1A EDC3 CANX NPM1 OAT FAM110B THBS1 SRPRA PCCB EPS15L1 PFN1 RRM2 USO1 SRSF2 ACADVL PRDX3 HADHB RPL15 KANK2 MYO6 SYNCRIP JPT2 SREK1 HSP90AB1 HSPD1 LRIG3 KIAA1671 SH3PXD2B MAP4 TES GSPT1 PAK2 SRSF7 SUCLG2 PKM EIF4B SDHA SRSF12 ERBIN CCDC88C RPN2 CTNND2 MYH9 MTHFD1L LUZP1 ZRANB2 DDX3X MARK2 PKN1 TNS4 LONP1 FLOT2 RBBP6 RPS27 PTPN14 CLPX AURKA TCOF1 ACADM RPS27L BMPR2 HSPG2 PLEKHA4 ZCCHC17 NHS H1-1 CLMN SEPTIN9 PPP1R13L LSR DSG1
Column: joces-136-261430-TableS10.xlsx-Ecad-Turbo-Ecad-Turbo

Paper: PMC10656424
